Paper: PMC4829074
Gene lists read by software from the paper's tables and supplementary files (Rummagene). Names were converted to human gene symbols, whatever the organism studied; row order is not kept.

Column: v1.xml-Table_1-Gene
Genes (19): ATP6AP1, ATP6V0B, ATP6V0C, CAD, CD81, CDK1, EIF4A3, FUS, HLA-B, HRAS, ITGA3, LGALS3BP, OSMR, PHB1, PRKACA, SLC16A1, SLC1A3, TTN, TUBA4A
